Paper: PMC11780867
Gene lists read by software from the paper's tables and supplementary files (Rummagene). Names were converted to human gene symbols, whatever the organism studied; row order is not kept.

Column: 12964_2025_Article_2063.nxml-Table_3-Name
Genes (5): PTGS2, GAPDH, FGF2, VEGFA, MMP2
